Source: Rummagene, which extracts columns of genes from supplementary tables. Genes are given as human symbols even where the study used another organism, and not in the table's order.

Genes (1367): ABCA2 ABCC5 ABCG1 ABI3BP ABL1 ABL2 ABRAXAS1 ABT1 ABTB2 ACACA ACADSB ACCS ACCSL ACOXL ACSF2 ACSS3 ACTA2 ACTR1A ACVR1B ADA2 ADAM12 ADAMTS13 ADAMTS17 ADAMTSL1 ADAR ADAT3 ADCY2 ADCYAP1R1 ADGRA1 ADGRA3 ADGRB1 ADGRD1 ADGRV1 ADM2 ADORA2B AFF3 AGAP3 AGBL4 AGBL5 AGO1 AGPAT3 AGRN AHI1 AIG1 AIMP2 AJAP1 AK8 AKT1 AKT2 AKT3 ALG13 ALK ALS2CL AMACR AMIGO1 AMMECR1 AMPD2 ANGPT4 ANGPTL5 ANKFY1 ANKRD11 ANKRD27 ANKRD39 ANKRD55 ANKRD6 ANKS1B ANO2 AOX1 AP1B1 APAF1 APC AR ARAF ARHGAP18 ARHGAP23 ARHGAP39 ARHGEF17 ARHGEF4 ARHGEF7 ARID1A ARID1B ARID2 ARNT2 ARRB1 ARV1 ASAH1 ASB1 ASIC2 ASS1 ASXL1 ATCAY ATG101 ATG2B ATG4B ATM ATP10A ATP11A ATP13A2 ATP2A3 ATP4A ATP4B ATP6V0A1 ATP6V1C2 ATP8A2 ATR ATRAID ATRX ATXN2 AURKA AURKB AURKC AXIN1 AXIN2 B3GALT6 BAIAP2L1 BANP BAP1 BCAR3 BCAS3 BCKDK BCL2 BCL2L13 BCL2L14 BCL6 BCOR BCORL1 BCR BECN2 BFSP2 BHLHE22 BHMT BIN3 BIRC3 BLM BMP6 BNC2 BNIPL BOC BOD1L1 BORCS8-MEF2B BRAF BRCA1 BRCA2 BRINP3 BRIP1 BRSK2 BTK BTNL8 BYSL C11orf21 C11orf58 C11orf65 C12orf43 C14orf132 C16orf86 C16orf95 C1QTNF12 C1S C20orf203 C2CD2 C4orf50 C9orf72 CA4 CA5B CACNA1C CACNA1H CADM1 CALR CAMK2B CAMKMT CAMTA1 CAPN5 CAPZB CARD11 CASQ1 CASR CAVIN2 CBL CBLB CBLC CBY1 CCDC148 CCDC178 CCDC3 CCDC42 CCDC6 CCDC60 CCDC91 CCL5 CCNA1 CCND3 CCNE1 CCR1 CCR3 CD151 CD247 CD274 CD79B CD9 CDC16 CDC42BPA CDC42BPB CDC73 CDH1 CDH13 CDH23 CDH4 CDK12 CDK4 CDK7 CDK8 CDKAL1 CDKN2A CDYL CEACAM8 CEBPA CEP126 CEP128 CEP41 CEP72 CERS2 CERS4 CERS6 CFAP418 CFAP46 CFAP61 CFAP74 CFAP77 CHAD CHCHD6 CHD5 CHEK1 CHEK2 CHN2 CHPF2 CHRDL2 CHRNA4 CIB4 CIC CIITA CLCN4 CLEC17A CLEC20A CLIP3 CLMB CLNK CLPTM1 CLPTM1L CLSTN2 CLVS1 CLYBL CNGB1 CNIH2 CNN3 CNPY4 CNTN3 CNTNAP2 CNTNAP3 CNTNAP5 COG6 COG7 COG8 COL16A1 COL23A1 COL26A1 COL4A1 COL9A1 COQ8A CR1L CRAMP1 CREB3L1 CREB5 CREBBP CRLF2 CRLF3 CRYL1 CSDE1 CSF1R CSF3R CSMD2 CSMD3 CSTF1 CTCF CTIF CTNNA1 CTNNA2 CTNNB1 CTNNBL1 CTNS CTSE CUBN CUX1 CUX2 CYB5R2 CYBC1 CYLD D2HGDH DAPK1 DAPK2 DAXX DCC DCDC2 DCHS1 DCP2 DCST2 DDC DDR2 DDX55 DENND6B DEXI DGCR2 DGKD DGKH DGKZ DIAPH2 DICER1 DIDO1 DLEC1 DLG1 DLG2 DLG3 DLG5 DLGAP4 DMD DMGDH DNAH11 DNAH2 DNAH6 DNAJA3 DNAJB2 DNAJB6 DNAJC22 DNAL1 DNER DNM2 DNMT3A DOC2B DOCK2 DOT1L DPP6 DPYSL5 DSCAML1 DTL DTNB DTYMK DUSP1 DUSP12 DVL3 DYSF EBF3 EED EEF1D EEFSEC EFCAB3 EFHC1 EFNA3 EGFR EGLN1 EHD1 EIF2AK1 EIF2B5 EIF3G EIF4EBP2 EIF5 EMC3 EMC6 EMG1 EMID1 EMILIN1 EML1 EML2 EML4 ENKD1 ENKUR ENOX1 ENPP6 ENTREP2 EP300 EPAS1 EPB41L1 EPDR1 EPHA3 EPHA5 EPHA8 EPHB1 EPN1 ERAP2 ERBB2 ERBB3 ERBB4 ERC1 ERCC4 ERCC6L2 ERG ERGIC1 ESR1 ESRRG ESYT2 ETFRF1 ETV1 ETV6 EVI2A EVPL EXD3 EXO1 EXOC6 EXOC6B EXOC7 EYA2 EZH2 FAM107A FAM124B FAM174B FAM184A FAM186A FAM20A FAM20C FAM219A FAM222B FAM227A FAM234A FAM241B FAM3D FANCA FANCC FANCD2 FANCD2OS FANCE FANCF FARP1 FAS FBN3 FBRSL1 FBXL7 FBXO11 FBXW7 FCAR FCHSD1 FERMT3 FGD1 FGD2 FGF12 FGF4 FGF6 FGFR1 FGFR2 FGFR3 FGFR4 FH FHIT FIP1L1 FLCN FLT3 FLT4 FNBP1 FOSL2 FOXJ3 FOXK1 FOXO3 FOXP1 FREM2 FRS2 FUBP1 FUT7 FZR1 GABBR2 GABRE GAL3ST2 GALNT12 GALNT17 GALNT2 GALNT9 GAS2 GAS7 GATA1 GATA2 GATA3 GATA5 GATD1 GCNA GEN1 GFRA1 GID8 GINS3 GJD4 GK5 GLB1L3 GLI2 GLP1R GLRX GLUD1 GNA11 GNAQ GNAS GNG4 GNG7 GOLGA3 GOPC GOSR1 GPATCH2 GPATCH4 GPC6 GPR141 GPR158 GPR26 GPT2 GREM1 GRIA4 GRID1 GRIN2A GRM8 GRSF1 GSTA5 GSTP1 GUCA1A H1-4 H1-5 H2AC4 H2AC7 H2BC12L H2BC5 H3-3A H3-4 H3C11 H3C2 H3C4 H4C13 H4C2 HACE1 HAS1 HCAR1 HCN3 HDAC3 HDAC4 HEATR9 HECW1 HECW2 HELLS HEXD HGF HGSNAT HIVEP3 HK2 HKDC1 HLA-DPA1 HMGXB3 HNF1A HNF1B HOXA7 HOXB13 HPDL HPRT1 HRH3 HS2ST1 HSDL2 HSF2BP HSP90AA1 HSP90AB1 HSP90B1 HSPA4L HSPG2 HYOU1 ICA1 ID3 IDH1 IDH2 IFI30 IFT140 IGF1R IGF2BP1 IGFLR1 IKZF1 IKZF3 IKZF5 IL7 IL7R IMMP2L INHBA INPP5F INSL3 INSR INSRR INSYN2B IQCJ-SCHIP1 IQGAP3 IQSEC1 IRF4 ISY1-RAB43 ITGB5 ITPR1 JAG2 JAK1 JAK2 JAK3 JUP KAT6A KATNIP KCNAB1 KCNH6 KCNIP1 KCNK12 KCNK18 KCNK9 KCNQ1 KCNQ5 KCNV2 KCTD16 KCTD19 KDM4B KDM5B KDM5C KDM5D KDM6A KDM6B KDR KEAP1 KHDC4 KHK KIAA1671 KIF26B KIFAP3 KIRREL3 KIT KLC1 KLF4 KLHL1 KLHL13 KLHL32 KLHL36 KLHL4 KLLN KMT2A KMT2B KMT2C KMT2D KRAS KRT222 KRT8 KRTAP10-12 KSR1 LAMA2 LARS2 LAT2 LATS2 LCLAT1 LCN9 LCNL1 LCP1 LDHAL6B LDLRAD1 LDLRAD3 LETM1 LGALS9 LGALS9C LHX4 LIG1 LIMD2 LIMS2 LKAAEAR1 LLGL2 LMBRD2 LMF1 LMX1A LNX2 LPCAT3 LRBA LRCH1 LRP1B LRP6 LRRC36 LSAMP LSM4 LTBP4 LUC7L LYRM4 MACF1 MACROH2A1 MAD1L1 MALL MAML3 MANBAL MAP1S MAP2K1 MAP2K2 MAP2K4 MAP3K1 MAP3K14 MAP4K2 MAPK1 MAPK15 MAPK8IP1 MAPK8IP3 MARF1 MARK1 MATK MB MB21D2 MBLAC1 MBNL1 MCF2L MCL1 MCM4 MCM8 MCMBP MCRIP1 MCTP1 MDK MDM2 MDM4 MECP2 MED12 MEF2B MEF2C MEF2D MEN1 MET METTL23 MFSD11 MGAT5 MICAL3 MIEF1 MIEN1 MINAR1 MINDY4 MITF MKRN2 MLH1 MMP11 MMP13 MMP25 MNT MORF4L1 MORN3 MPRIP MRE11 MRPS15 MRPS18C MRPS22 MSANTD4 MSH2 MSH6 MSLN MT-CO3 MT-CYB MT-ND1 MT-ND2 MT-ND3 MT-ND4 MT-ND4L MT-ND5 MT-ND6 MTCL2 MTHFSD MTMR12 MTOR MTRR MTUS2 MUC1 MUC5AC MUC5B MUC6 MUTYH MVP MXRA7 MYC MYCBP2 MYCL MYO15A MYO15B MYO1E MYO1F MYO9B MYOM2 MYPN MYRFL MYRIP MYT1L N4BP2L1 NAALADL2 NAV2 NCF2 NDE1 NECAP2 NECTIN1 NEGR1 NEK6 NF1 NF2 NFE2L2 NFE2L3 NFIB NFKBIA NFKBIE NGF NKX2-5 NLGN2 NLGN3 NMNAT2 NOD1 NOTCH1 NOTCH2 NOTCH3 NOTUM NOXO1 NPAS2 NPM1 NQO2 NR2F1 NR5A2 NRAS NRG1 NSD1 NSD2 NSG2 NT5C3A NTF3 NTM NTNG2 NTRK1 NTRK2 NTRK3 NUCB1 NUDCD3 NUDT3 NUP210 NXPH3 NYAP1 OGT OPCML OPRL1 OR1J4 OR1N1 ORAI3 OST4 OTC OTOF P2RX2 PA2G4 PAFAH1B3 PAGR1 PAK3 PALB2 PAPPA2 PARD3B PARD6A PAX5 PBRM1 PCDH11X PCDH15 PCDH9 PDE10A PDE1C PDE4C PDE4D PDE4DIP PDE5A PDE9A PDGFRA PDGFRB PDIA2 PDK1 PDPK1 PDZD2 PDZD7 PEPD PERM1 PEX14 PFKFB1 PGBD5 PGM5 PHACTR3 PHF6 PHF7 PHKG2 PIGP PIK3C2B PIK3CA PIK3R1 PIK3R2 PIM1 PIRT PKLR PKN1 PKP1 PLAAT3 PLCG2 PLCL1 PLCXD2 PLEKHA5 PLEKHA6 PLEKHA7 PLEKHB2 PLEKHJ1 PLEKHN1 PLXNB2 PMS1 PMS2 PNPLA3 PNRC1 POLD1 POLE POLR2F POLR2L POLR3K POTEH POU2AF2 POU2F3 POU6F2 PPFIBP2 PPM1D PPM1E PPP1R27 PPP2R1A PPP2R1B PPP2R3B PRAC2 PRB2 PRDM1 PRDM12 PRDM16 PREX1 PREX2 PRKAR1A PRKAR1B PRKCD PRKCZ PRKDC PRKN PRPF8 PRPSAP1 PRPSAP2 PRRC2B PRRT2 PRSS1 PRSS21 PRSS23 PRSS3 PRSS36 PRUNE1 PRUNE2 PSMD2 PSME4 PTAFR PTCH1 PTDSS2 PTEN PTGDS PTPN11 PTPN5 PTPN9 PTPRD PTPRF PTPRG PTPRJ PTPRK PTPRN2 PTX4 PWP1 PXMP2 PYGM QPRT QRICH2 RAB11FIP5 RAB3A RAB3C RAB43 RAC1 RAD18 RAD21 RAD23A RAD50 RAD51 RAD51B RAF1 RALGAPA1 RAMP3 RANGAP1 RAP1A RAPGEF1 RASA3 RASGEF1A RAVER2 RB1 RBBP8 RBFOX1 RBFOX2 RBM20 RECQL5 REEP5 REEP6 RELL2 RERE RET RETREG1 REV1 REXO4 RFC1 RFLNA RGL1 RGS3 RGS6 RGS7 RHBDD2 RHBDF1 RHEB RHOA RHOBTB3 RHPN2 RIBC1 RIBC2 RIMBP2 RIT1 RNF111 RNF150 RNF216 RNF43 RNFT2 ROBO2 RORA ROS1 RPL39L RPS10-NUDT3 RPS6KA2 RRP12 RSF1 RSPO2 RTN4R RUNX1 RUNX2 RXRA SACK1H SARDH SBF1 SBK1 SBNO1 SBNO2 SBSPON SCAMP4 SCAP SCAPER SCN9A SCNN1B SCRIB SCUBE1 SDC2 SDF4 SDHB SDK2 SEC22B SEC23IP SEC24A SEC24C SEMA3A SEMA3D SEMA4C SEMA5A SERGEF SERPINB6 SERPINH1 SETBP1 SETD1A SETD2 SETDB1 SF1 SF3B1 SGSM1 SGSM2 SH2B2 SH2B3 SH2D2A SH2D4B SH3GL2 SH3KBP1 SH3RF1 SH3RF3 SHANK2 SHB SHCBP1 SHISA6 SHISAL1 SHMT1 SIDT1 SIGLEC6 SIK2 SIX1 SIX4 SKIL SKP2 SLC10A3 SLC10A6 SLC13A2 SLC16A5 SLC16A7 SLC19A1 SLC22A14 SLC22A23 SLC22A3 SLC24A3 SLC25A21 SLC25A26 SLC25A30 SLC29A1 SLC30A6 SLC35B2 SLC35E4 SLC35F1 SLC35F5 SLC38A6 SLC39A11 SLC3A1 SLC41A3 SLC43A2 SLC5A6 SLC6A15 SLC7A7 SLIT3 SMAD2 SMAD4 SMARCA4 SMARCB1 SMARCD3 SMARCE1 SMC1A SMC1B SMC3 SMC6 SMCR8 SMG7 SMIM5 SMO SMYD2 SNCAIP SNRNP25 SNRNP40 SNTA1 SNTB1 SNX9 SORCS1 SOWAHC SOX10 SOX17 SOX2 SOX6 SOX8 SOX9 SP1 SPATA13 SPATA16 SPATA31F3 SPATA32 SPATC1L SPEF2 SPEM1 SPIB SPMIP6 SPOP SPRED2 SPRING1 SPRN SPTAN1 SRC SRSF2 ST8SIA1 STAG2 STAT3 STEAP1B STIMATE STIMATE-MUSTN1 STK11 STRADA STT3A STX1A SUFU SUGT1 SUMO1 SUPT4H1 SUZ12 SYCE1 SYK SYN1 SYNDIG1 SYT10 TACR1 TAF4 TAFA2 TAL1 TALDO1 TAPBP TAPBPL TAX1BP3 TBC1D22A TBC1D23 TBC1D5 TBCD TBL3 TCF25 TCF3 TCP11 TEKT5 TEN1 TENM4 TENT5C TERT TESK2 TET2 TFAP2B TFEB TGFBR2 THAP8 THBS3 THNSL1 THRB THSD4 TIE1 TIGD5 TIMM8A TLL2 TM9SF3 TMED1 TMED3 TMED9 TMEM108 TMEM131 TMEM132B TMEM132D TMEM147 TMEM151B TMEM178B TMEM204 TMEM250 TMEM97 TMPRSS4 TMTC4 TNFAIP3 TNFRSF13B TNRC18 TNRC6A TNS3 TOE1 TOLLIP TOPBP1 TOX TP53 TP53TG3C TP73 TPCN2 TPPP TPRG1 TPST1 TPTE TRAF3 TRAF4 TRAM2 TRAPPC12 TRERF1 TREX2 TRHDE TRIM16 TRIM29 TRIM46 TRPC6 TRPS1 TSC1 TSC2 TSGA10 TSHR TSHZ2 TSNARE1 TSPAN31 TSPAN32 TSPAN4 TSPAN7 TSPAN8 TSPEAR TTBK1 TTC3 TTC6 TTC7B TTLL10 TUBA4A TUBA4B TUBGCP3 TULP3 TULP4 U2AF1 U2AF1L4 U2AF2 UBASH3B UBE2G1 UBE3B UBL4A UBTD1 UBXN2A UBXN2B UBXN6 UHRF1 ULK4 UNC5D UPF3A UPK3B UPP2 UQCC5 USE1 UTP23 UTY VAMP1 VCAN VDR VEPH1 VEZT VHL VIPR2 VLDLR VOPP1 VPS13B VPS13C VPS4A VPS50 VSIG8 VSNL1 VSTM2L VSTM4 VSX2 VWA8 VWDE WDPCP WHRN WNT2 WSCD1 WT1 XPO1 XPO6 XPR1 XRCC2 XRCC3 XRN1 YBX2 YIF1A ZAR1L ZBTB22 ZBTB40 ZBTB7B ZCCHC14 ZDHHC15 ZDHHC20 ZFHX3 ZFHX4 ZFYVE21 ZHX2 ZNF217 ZNF276 ZNF292 ZNF354B ZNF37A ZNF385B ZNF496 ZNF507 ZNF536 ZNF598 ZNF682 ZNF716 ZNF831 ZNF875 ZNF91 ZNHIT6 ZRSR2 ZSWIM7
Column: 41598_2025_96204_MOESM2_ESM.xlsx-MR6-ANN_GENE

Genes (1620): ABCA13 ABCC5 ABCC6 ABL1 ABL2 ABR ABRAXAS1 ABT1 ABTB2 ACAP2 ACBD3 ACOXL ACTA2 ACTB ACVR1B ADA2 ADAM29 ADAM8 ADAMTS10 ADAMTS2 ADAR ADARB2 ADAT3 ADCY1 ADCY5 ADGRA1 ADGRB1 ADGRD1 ADGRG1 ADGRL1 ADIPOR2 ADISSP ADORA1 AEBP2 AFF3 AGAP3 AGBL5 AGMO AGO1 AGPAT3 AGRN AHCY AIG1 AIMP2 AK7 AKAP7 AKT1 AKT2 AKT3 ALDH3A2 ALK ALX4 AMMECR1 AMPD3 ANGPTL5 ANK1 ANK2 ANK3 ANKFY1 ANKRD11 ANKRD49 ANKS1B ANO1 ANO2 AP3D1 AP4E1 APC AR ARAF ARAP1 ARFGEF1 ARHGAP23 ARHGAP39 ARHGDIG ARHGEF1 ARHGEF10L ARHGEF16 ARID1A ARID1B ARID2 ARL15 ARL6 ARNT2 ARRB1 ARSG ARV1 ARVCF ASAH1 ASIC2 ASPG ASTN1 ASXL1 ASXL2 ATCAY ATF3 ATG2B ATG4B ATM ATP10A ATP10B ATP11A ATP2A3 ATP2B3 ATP2C2 ATP4B ATP6V1B1 ATP7B ATP8A2 ATR ATRX AURKA AURKB AURKC AUTS2 AXDND1 AXIN1 AXIN2 B3GNT8 B4GALNT2 B4GALNT3 B4GALT7 BAG6 BAIAP2L1 BAIAP2L2 BAP1 BARX1 BAZ2A BBX BCAM BCAR3 BCAS3 BCAS4 BCKDHA BCL11A BCL11B BCL2 BCL2L1 BCL2L11 BCL2L14 BCL2L2 BCL2L2-PABPN1 BCL6 BCOR BCORL1 BCR BET1L BFSP2 BHLHE22 BHLHE41 BICC1 BIRC3 BLM BNC2 BNIPL BORCS8-MEF2B BRAF BRCA1 BRCA2 BRIP1 BRME1 BRSK2 BTBD19 BTBD2 BTBD3 BTF3 BTK BYSL C10orf90 C11orf21 C11orf65 C12orf43 C14orf39 C17orf100 C20orf203 C22orf15 C2CD2 C4orf46 C4orf50 C9orf72 CA5B CACNA1B CACNA1C CACNA1D CACNA1H CACNA1S CACNA2D4 CACNG1 CACNG2 CADM1 CALCOCO1 CALM3 CALN1 CALR CAMK2B CAMKMT CAMSAP1 CAMTA1 CANT1 CAPZA2 CAPZB CARD10 CARD11 CARD14 CASK CASR CATSPER1 CATSPERG CATSPERZ CAVIN2 CBL CBLB CBLC CBX3 CCBE1 CCDC141 CCDC42 CCDC57 CCDC91 CCND3 CCNE1 CCR1 CCR10 CCR3 CD247 CD274 CD44 CD48 CD79A CD79B CD99 CD99L2 CDC34 CDC42BPB CDC42EP4 CDC73 CDH1 CDH13 CDH23 CDH4 CDK12 CDK17 CDK4 CDK6 CDK9 CDKAL1 CDKL3 CDKN2A CDKN2C CDR2L CDYL CEACAM20 CECR2 CEP112 CEP126 CEP128 CEP72 CERKL CERS2 CERS6 CFAP46 CFAP61 CFAP74 CFAP77 CFL1 CGGBP1 CGNL1 CHCHD10 CHCHD6 CHD1 CHD5 CHD6 CHEK1 CHEK2 CHMP2A CHMP4B CHPF2 CHRD CHRNA4 CHST12 CHST8 CIC CIMAP1A CLCN4 CLCNKB CLDN10 CLEC16A CLMB CLPTM1 CLSTN2 CLTC CMTM5 CNGB1 CNKSR1 CNOT3 CNPY4 CNTN6 CNTNAP1 CNTNAP2 CNTNAP3B CNTNAP5 CNTRL COL14A1 COL16A1 COL22A1 COL4A1 COL4A2 COL5A1 COMMD7 COPS4 COQ8A CPA6 CPAMD8 CPNE4 CPQ CRAMP1 CREB1 CREB5 CREBBP CRLF2 CRLF3 CRYBG3 CSDE1 CSF1R CSF3R CSMD2 CSMD3 CSRNP1 CTCF CTDP1 CTDSPL2 CTIF CTNNA1 CTNNB1 CTNNBIP1 CTNND2 CTPS1 CTSB CTU1 CUEDC1 CUL2 CUL7 CUX1 CUX2 CXCL12 CXXC5 CYGB CYLD CYP2C18 CYP2C19 CYTH1 CYTIP DAB2IP DACT3 DAOA DAXX DBNL DCLK1 DDR2 DEGS2 DGKH DHRSX DHX34 DIAPH1 DICER1 DLEC1 DLG1 DLGAP1 DLGAP4 DLX5 DMAC2 DMD DMRTA2 DNAAF5 DNAH14 DNAH17 DNAH2 DNAH6 DNAJB2 DNAJB6 DNAJC22 DNAL1 DNER DNM2 DNMT3A DOCK2 DOT1L DPF3 DPM3 DPP6 DPYS DRD2 DSCAM DSG1 DTL DTNA DTNB DTYMK DUSP12 DYNLT1 E2F5 EED EEF1D EEFSEC EFCC1 EGFR EGLN1 EIF2B5 EIF3E EIF4G3 EIF5 EIPR1 ELL EMC3 EMILIN1 EML1 EML4 ENPP6 ENTPD6 EP300 EPAS1 EPHA3 EPHA5 EPHA8 EPHB1 EPN1 ERBB2 ERBB3 ERBB4 ERG ERGIC1 ESPN ESR1 ESRRA ESYT2 ETFDH ETFRF1 ETV6 EVI2A EVL EVPL EXO1 EXOC2 EXOC3L4 EYA1 EYA2 EZH2 EZR F7 FABP12 FADS1 FADS2 FAM110D FAM135B FAM178B FAM186A FAM20C FAM219A FAM222B FAM234A FANCA FANCC FANCD2 FANCD2OS FANCE FANCF FANCG FAR2 FARP1 FAS FBLN1 FBRSL1 FBXL7 FBXO11 FBXO47 FBXW7 FECH FFAR3 FGD1 FGF4 FGF6 FGFR1 FGFR2 FGFR3 FGFR4 FH FHAD1 FIG4 FIP1L1 FLCN FLT3 FLT4 FN3K FOSL2 FOXC1 FRS2 FRYL FUBP1 FZR1 GABRG3 GALNT12 GALNT13 GALNT8 GALNT9 GAN GAREM1 GATA1 GATA2 GATA3 GATA5 GCSAML GDPD5 GEN1 GFOD1 GFRA1 GGT7 GINS3 GJA3 GK5 GLDC GLI2 GLIS1 GLIS2 GLP1R GLP2R GLRX GMDS GNA11 GNA15 GNAI2 GNAQ GNAS GNB1 GNS GOLGA3 GOPC GPC6 GPR139 GPR26 GPRC6A GPT GREM1 GREM2 GRHL1 GRIA4 GRID1 GRID2IP GRIN2A GRM4 GRM8 GRTP1 GSTP1 GTF2F2 GZMB H1-5 H2AC13 H2AC14 H2AC4 H2AC7 H2BC12L H2BC13 H2BC14 H3-3A H3-4 H3C10 H3C11 H3C2 H3C4 H4C13 H4C2 HACD1 HACE1 HADH HAMP HAS1 HASPIN HAUS8 HCN3 HDAC4 HELLS HELT HGF HIF3A HILPDA HIVEP3 HLA-A HLA-B HLF HMGA2 HMGXB3 HMOX2 HNF1A HNF1B HNRNPA1 HOXA7 HOXC6 HOXC8 HOXD1 HPCAL1 HPDL HPS1 HRAS HS6ST3 HSD3B7 HSDL2 HSF2BP HSF5 HSP90AA1 HSP90B1 HSPA4L HSPB6 HSPG2 HTR6 HTRA1 ICA1 IDH1 IDH2 IFI27L2 IFI30 IGF1R IGF2BP2 IGFBP5 IGFLR1 IGSF9B IKZF1 IKZF2 IKZF3 IL15 IL25 IL7 IL7R INF2 ING5 INHBA INPP4A INPP5A INPP5B INSIG2 INSR INSRR INSYN2B IP6K3 IRF4 IRS1 IRX4 ITFG1 ITGAE ITGB4 ITK ITPK1 IVD JADE2 JAG1 JAK1 JAK2 JAK3 JMJD8 JUP KANSL1 KAT6A KCNAB1 KCND3 KCNE1 KCNG1 KCNH2 KCNIP4 KCNJ11 KCNJ12 KCNK12 KCNK13 KCNK18 KCNQ1 KCNQ2 KCNQ5 KCP KCTD4 KCTD8 KDM4B KDM5B KDM5C KDM6A KDM6B KDR KEAP1 KHDC4 KHK KIAA0232 KIAA1671 KIF1A KIF25 KIF26A KIF26B KIF2C KIF3B KIF5B KIRREL3 KIT KLC1 KLC4 KLHL22 KLHL32 KLHL36 KLLN KMT2A KMT2B KMT2C KMT2D KRAS KRT75 KRT8 KRTAP10-12 KRTAP10-8 KRTAP4-7 LAGE3 LAMA5 LAMP1 LANCL2 LARP4B LARS2 LCP1 LDLRAD3 LDLRAD4 LEKR1 LEMD1 LENG1 LEPROTL1 LETM1 LGALS9 LGALS9C LHFPL3 LHFPL6 LIFR LIMD2 LIPG LMAN1L LMBR1 LMNTD1 LMTK1 LNX2 LRBA LRCH1 LRCH3 LRGUK LRP1B LRP4 LRP6 LRP8 LRRC4C LRRC56 LRRC8D LRRFIP2 LRRK1 LRSAM1 LSAMP LSM14B LSM4 LTA LTB LTBP1 LTBP2 LTBP4 LYRM4 LYST MACROD2 MAD1L1 MADD MAEA MAP2 MAP2K1 MAP2K2 MAP2K4 MAP3K1 MAP3K13 MAP3K14 MAP3K20 MAP4 MAP4K2 MAPK1 MAPK8IP3 MARF1 MARVELD2 MASP2 MAST3 MATK MATN2 MB MB21D2 MBLAC1 MCL1 MCM4 MCM9 MCMBP MCRIP1 MDM2 MDM4 MECOM MED12 MEF2B MEF2D MEGF11 MEIS1 MELTF MEN1 MEP1B MET METTL23 MFSD11 MFSD12 MGAT5 MGME1 MIEN1 MIMS2 MINDY4 MIPOL1 MITF MKRN2 MLC1 MLH1 MMP15 MMRN1 MNAT1 MOB3A MOGAT2 MORF4L1 MORN4 MPL MPPED2 MPRIP MRE11 MROH5 MRPL17 MRPL2 MRPS15 MRPS18C MS4A4E MSH2 MSH6 MSI2 MSRA MSRB1 MT-ATP6 MT-ATP8 MT-CO1 MT-CO2 MT-CO3 MT-CYB MT-ND1 MT-ND2 MT-ND3 MT-ND4 MT-ND4L MT-ND5 MT-ND6 MT3 MTCL2 MTF1 MTFR1 MTHFD1 MTOR MUC21 MUC5B MUS81 MUTYH MVB12B MVK MXRA7 MYBPH MYC MYCBP2 MYCL MYCN MYH13 MYH14 MYH6 MYLK4 MYO15A MYO15B MYO18A MYO1D MYO1H MYO5B MYO7B MYO9B MYOM2 MYRF MYRFL MYRIP MYT1L N4BP2L1 NAA30 NADSYN1 NALF2 NANOS2 NANOS3 NAV2 NAXD NBEAL1 NBPF1 NBPF3 NCALD NCF2 NCOR2 NCS1 NDE1 NDUFA3 NDUFAF6 NECAB1 NECAP2 NECTIN1 NEK6 NELFA NEMP1 NF1 NF2 NFATC1 NFE2 NFIA NFIB NFKBIA NHERF2 NHSL2 NKAIN3 NKTR NOL4L NOL6 NOL7 NOM1 NOTCH1 NOTCH2 NOTCH3 NPAS1 NPAS3 NPDC1 NPEPL1 NPM1 NPTX1 NQO2 NR1H3 NR3C2 NRAP NRAS NRG1 NRXN1 NSD1 NSD2 NSMCE2 NT5M NTF3 NTN5 NTRK1 NTRK2 NTRK3 NTSR1 NUCB1 NUCKS1 NUDC NUDCD3 NUDT3 NUP210 NUP85 NXN NYNRIN NYX OC90 OGFOD3 OLIG3 OPCML OR2A14 OR51V1 OR5AU1 ORMDL3 OSBP2 OSBPL6 OSMR OST4 OTOF OVOL2 P2RX2 P2RY2 P3H2 PA2G4 PACSIN1 PAFAH1B3 PAG1 PAK1 PAK3 PALB2 PAM PARVB PAX5 PBRM1 PBXIP1 PCDH11X PCDH15 PCDH7 PCDH8 PCNX2 PCSK2 PCYT1A PDE10A PDE11A PDE4C PDE4D PDE7A PDE9A PDGFRA PDGFRB PDIA2 PDK1 PDPK1 PDRG1 PDX1 PDXK PDZD2 PEPD PERM1 PFKFB1 PFKFB3 PFKP PGAM2 PGS1 PHACTR1 PHACTR3 PHF21B PHF6 PHF8 PHKG2 PHLDB1 PI4K2A PIGP PIK3C2B PIK3CA PIK3R1 PIK3R2 PIM1 PITPNM2 PKD1 PKLR PKNOX2 PKP1 PLA2G6 PLAAT4 PLAC8 PLAGL1 PLCB1 PLCG1 PLCL1 PLEKHA6 PLEKHB2 PLEKHG5 PLEKHH1 PLEKHN1 PLPP3 PLXNA1 PLXNA2 PLXNA3 PLXNB2 PMS1 PMS2 PMVK PNPLA3 PNPLA7 POLA2 POLD1 POLE POLE4 POLR2E POLR2F POMT1 POP1 POP7 POU2AF2 POU6F2 PPARA PPCDC PPM1D PPP1R14A PPP1R16A PPP1R1B PPP1R27 PPP1R3E PPP2R1A PPP2R1B PPP2R5C PRB2 PRCD PRDM1 PRDM16 PREX1 PREX2 PRKAG2 PRKAR1A PRKAR1B PRKCA PRKCB PRKCI PRKDC PRKN PRLR PRMT7 PROCA1 PROSER3 PRPF40B PRPSAP1 PRRC2A PRSS1 PRSS21 PRSS3 PRSS36 PRUNE1 PSMA7 PSME4 PSPC1 PTCH1 PTEN PTGS1 PTPN11 PTPN9 PTPRD PTPRF PTPRJ PTPRK PTPRN2 PTPRS PTPRT PTX4 PWP1 PWWP2B PXDNL QRICH2 QTGAL QTMAN R3HDM2 RAB11FIP5 RAB37 RAB3A RAC1 RAD17 RAD18 RAD21 RAD23A RAD50 RAD51 RADIL RAF1 RALGDS RALGPS2 RALYL RANBP3 RANGAP1 RAP1GAP2 RARB RASA3 RASGEF1A RASGRF1 RB1 RBBP8 RBFOX1 RBIS RBM23 RBM24 RBM38 RC3H1 RCC2 RCVRN REEP5 REEP6 RERE RET RETREG3 RFLNB RFPL4A RGS11 RHBDD2 RHEB RHOA RHOBTB3 RHPN2 RIBC1 RIBC2 RIDA RIN2 RIN3 RIT1 RNF111 RNF150 RNF152 RNF185 RNF43 RNFT2 RNGTT ROBO1 ROR2 RORA ROS1 RP1 RPL10A RPL35 RPL39L RPL3L RPL8 RPS10-NUDT3 RPS6KA2 RPTOR RRBP1 RRP1B RSF1 RSPO4 RSPRY1 RTL5 RTN1 RTN4RL1 RUNX1 RXRG RYR2 SACM1L SAMD4A SAMD7 SARDH SARM1 SBNO2 SCAMP4 SCAMP5 SCAP SCARF2 SCGB1C1 SCP2D1 SCRIB SCRT2 SCTR SDC1 SDC2 SDHB SDK1 SDK2 SEC13 SEC16A SEC23IP SEL1L2 SELENOV SEMA5A SEMA6D SERPINA11 SERPINB6 SETBP1 SETD1A SETD2 SETD3 SETD4 SETDB1 SF3B1 SGSH SGSM1 SH2B2 SH2D3C SH2D4B SH3BGRL2 SH3BP4 SH3KBP1 SH3RF3 SHISA7 SHROOM3 SIGLEC7 SIGLEC8 SIK2 SIK3 SIRT5 SIX1 SIX6 SKAP1 SKI SLAIN2 SLC12A7 SLC13A2 SLC14A2 SLC16A7 SLC22A14 SLC22A23 SLC22A3 SLC24A3 SLC24A4 SLC25A21 SLC25A26 SLC25A30 SLC25A47 SLC26A7 SLC30A6 SLC33A2 SLC35D3 SLC35E4 SLC35F3 SLC35F5 SLC38A2 SLC39A11 SLC3A1 SLC45A4 SLC4A10 SLC50A1 SLC60A1 SLC7A7 SLC8A2 SLC8A3 SLC9A1 SLC9D1 SLCO4A1 SLX9 SMAD2 SMAD4 SMARCA4 SMARCB1 SMARCD3 SMC1A SMC1B SMC3 SMC6 SMG7 SMO SMOC2 SMOX SMPD3 SNAPC5 SNRNP40 SNTA1 SNTG1 SNTG2 SNX29 SNX32 SNX9 SOCS5 SORCS1 SORCS2 SORL1 SORT1 SOWAHC SOX1 SOX10 SOX17 SOX8 SP1 SPATA13 SPATA18 SPATA32 SPATS2 SPECC1 SPIB SPINT2 SPMIP6 SPOP SPRING1 SPRN SPTAN1 SRC SRSF2 SSH1 SSPN ST3GAL6 ST8SIA1 STAG1 STAG2 STAM2 STARD10 STARD3 STAT3 STEAP1B STIMATE STIMATE-MUSTN1 STK11 STK26 STK32C STK38L STK40 STRADA STT3A STUB1 SUCLA2 SUFU SULF2 SUPT6H SUZ12 SYCE1 SYN1 SYN2 SYNDIG1 SYNE1 SYNGAP1 SYT3 TACC2 TACC3 TAFA1 TAL1 TAPBP TAPBPL TAS1R2 TBC1D22A TBC1D32 TBC1D5 TBCD TCF3 TCP11 TEAD3 TEKTIP1 TEN1 TENT4A TENT5C TERT TESK2 TET1 TEX22 TFCP2L1 TFEB TFPT TGFBR2 THADA THAP8 THPO THSD4 TIE1 TIGD5 TIMM8A TKTL1 TLN2 TMC2 TMC4 TMED1 TMED3 TMEM108 TMEM129 TMEM132B TMEM132C TMEM132D TMEM178B TMEM179 TMEM181 TMEM182 TMEM250 TMEM68 TMIE TMOD2 TMTC1 TMTC4 TNF TNFAIP3 TNFRSF13B TNFRSF18 TNFRSF19 TNFRSF25 TNFRSF4 TNRC18 TOE1 TONSL TOX2 TP53 TP53TG3C TP73 TPO TPPP TPRA1 TPTE TRAF3 TRAF4 TRAPPC9 TRIM26 TRIM28 TRIO TRPC6 TRPM4 TRPM5 TRPS1 TSC1 TSC2 TSGA10 TSHR TSHZ2 TSKU TSNARE1 TSPAN16 TSPAN31 TSPAN32 TSPAN4 TSPEAR TSSC4 TTBK2 TTC21A TTC39C TTC6 TTC7B TTLL10 TTLL8 TTLL9 TUBA4A TUBA4B TUNAR TXNDC8 TXNRD2 U2AF1 U2AF1L4 U2AF2 UBE2M UBE3B UBR2 UBXN2B UBXN6 UCK1 ULK1 UMODL1 UNC13D UNC5C UNC5CL UNC79 UPK3B UPP2 UQCC5 USE1 USF2 USH2A USP10 USP13 USP3 UTP23 VAC14 VAMP1 VASH1 VAV2 VCAN VCP VDR VEGFA VHL VIPR2 VLDLR VMA12 VN1R2 VPREB3 VPS50 VRK2 VSIG8 VSTM4 VTI1B VTN VWA3B VWA5B1 VWA8 VWF WARS1 WASF3 WASL WDPCP WDR18 WDR24 WDR38 WDR4 WDR7 WDR70 WHRN WIF1 WNT2 WNT5A WNT7B WNT8B WSCD1 WSCD2 WWOX XPO1 XPO6 XPR1 XRCC2 XRCC3 XRN1 XYLT2 YAP1 YWHAH ZBBX ZBTB17 ZBTB22 ZBTB25 ZBTB40 ZBTB7C ZBTB9 ZC3H18 ZC3H7B ZCCHC14 ZDHHC15 ZFAT ZFHX3 ZFHX4 ZFYVE21 ZFYVE28 ZMIZ1 ZNF180 ZNF217 ZNF276 ZNF292 ZNF34 ZNF347 ZNF470 ZNF496 ZNF529 ZNF536 ZNF554 ZNF586 ZNF592 ZNF593 ZNF598 ZNF600 ZNF611 ZNF618 ZNF677 ZNF682 ZNF69 ZNF721 ZNF808 ZNF813 ZNF816 ZNF831 ZNF862 ZNF875 ZNF91 ZNHIT6 ZP1 ZPBP2 ZRSR2
Column: 41598_2025_96204_MOESM2_ESM.xlsx-MR7-ANN_GENE

Genes (352): ABCC5 ABI3BP ABL1 ABRAXAS1 ACTA2 ACVR1B ADA2 AKT1 AKT2 AKT3 ALK ANKRD49 APC AR ARAF ARID1A ARID1B ARID2 ASAH1 ASXL1 ATG4B ATM ATP7B ATR ATRX AURKA AURKB AURKC AXIN1 AXIN2 B2M BAP1 BCL2 BCL6 BCOR BCORL1 BCR BIRC3 BLM BNIPL BORCS8-MEF2B BRAF BRCA1 BRCA2 BRIP1 BRSK2 BTK BYSL C11orf65 C12orf43 C16orf86 CALR CARD11 CBL CBLB CCND3 CCNE1 CCNL1 CD79A CD79B CDC73 CDH1 CDK12 CDK4 CDK6 CDKN2A CHEK1 CIC CREBBP CRLF2 CSF1R CSF3R CTCF CTNNB1 CUX1 CXCR4 CYLD DAXX DDR2 DICER1 DNAH6 DNAJB2 DNAJC6 DNM2 DNMT3A DOT1L DRC12 DTYMK EED EGFR EGLN1 EMC3 ENKD1 EP300 EPAS1 EPHA3 EPHA5 EPN1 ERBB2 ERBB3 ERBB4 ERG ESR1 ETFRF1 ETV6 EVI2A EXO1 EZH2 FANCA FANCC FANCD2 FANCD2OS FANCE FANCG FAS FBXO11 FBXW7 FGF4 FGF6 FGFR2 FGFR3 FH FLCN FLT3 FLT4 FRS2 FUBP1 GALNT12 GATA2 GATA3 GEN1 GNA11 GNAQ GNAS H1-5 H2AC4 H2AC7 H3-3A H3-4 H3C11 H3C2 H3C4 H4C13 H4C2 HGF HNF1A HOXB13 HPDL HSP90AA1 HSPA4L ID3 IDH1 IFI30 IGF1R IGL IKZF1 IKZF3 IL5 IL7R INHBA IRF4 JAK1 JAK2 JAK3 KAT6A KDM5C KDM6A KDR KEAP1 KHDC4 KIT KLC1 KMT2A KMT2B KMT2C KMT2D KRAS LETM1 LGALS9 LIMD2 LRP1B LTBP4 MAP2K2 MAP2K4 MAP3K1 MAP3K14 MAP4K2 MCL1 MCM4 MCRIP1 MDM2 MDM4 MED12 MEF2B MEN1 MET METTL23 MFSD11 MITF MKRN2 MLH1 MPL MRE11 MRPS18C MSH2 MSH6 MTCL2 MTOR MUTYH MXRA7 MYCL MYCN NEXN NF1 NFE2L2 NFKBIA NKX2-2 NLGN3 NOTCH1 NOTCH2 NOTCH3 NPM1 NSD1 NSD2 NTRK1 NTRK2 NTRK3 OSMR P2RX2 PA2G4 PAFAH1B3 PALB2 PARD6A PAX5 PBRM1 PDE9A PDGFRA PDGFRB PDIA2 PHF7 PHKG2 PIK3CA PIK3R1 PIK3R2 PIM1 PKD1 PLCG1 PLEKHJ1 PMS1 PMS2 POLD1 POLE PPP1R27 PPP2R1A PRAC2 PRDM1 PRDM16 PRKAR1A PRKDC PRSS1 PRSS21 PRUNE1 PTCH1 PTEN PTPN9 PTPRN2 PXMP2 RAC1 RAD21 RAD23A RAD50 RAD51 RAF1 RASGEF1A RB1 REEP5 REEP6 RET RFC1 RHOA RIT1 RNF43 ROS1 RUNX1 SDHB SETBP1 SETD2 SF3B1 SH2B2 SH2D2A SLC13A2 SMARCA4 SMARCB1 SMC1A SMC3 SMO SOCS5 SOX2 SOX8 SOX9 SPATA32 SPIB SPRTN SRC SRP19 SRSF2 STAG2 STAT3 STAT5A STK11 STRADA SUFU SUZ12 SYN1 TAL1 TAPBP TCF3 TENT5C TERT TET2 TGFBR2 TIMM8A TMED1 TMEM108 TNFAIP3 TNFRSF14 TP53 TRAF3 TRB TSC1 TSC2 TSGA10 TSHR TSNARE1 TSPAN31 TUBA4B U2AF1 U2AF2 UBXN2B VCP VHL XPO1 XRCC3 XRN1 ZAR1L ZBTB22 ZBTB32 ZFYVE21 ZNF276 ZNF496 ZNF598 ZRSR2
Column: 41598_2025_96204_MOESM2_ESM.xlsx-MR8-ANN_GENE

Genes (342): ABCC5 ABI3BP ABL1 ABRAXAS1 ACAA1 ACSF2 ACTA2 ACTR1A ACVR1B ADA2 AIMP2 AKT1 AKT2 AKT3 ALK AMER1 APC AR ARAF ARID1B ARID2 ASAH1 ASXL1 ATG4B ATM ATR ATRX AURKA AURKB AURKC AXIN2 BAP1 BCL6 BCOR BCORL1 BCR BLM BNIPL BORCS8-MEF2B BRAF BRCA1 BRCA2 BRIP1 BRSK2 BTK BYSL C11orf65 C12orf43 C16orf86 CALR CARD11 CBARP CBL CBLB CCND3 CCNE1 CCNL1 CD274 CDC73 CDH1 CDK12 CDK4 CDKN2A CDKN2B CEBPA CHAD CHEK1 CIC CREBBP CRLF2 CSF1R CSF3R CSTF1 CTCF CTNNB1 CUX1 CXCR4 CYLD DAXX DDR2 DICER1 DNAH1 DNAH6 DNAJB2 DNAJC6 DNM2 DNMT3A DOT1L DRC12 DTYMK EED EGFR EGLN1 EMC3 ENKD1 EP300 EPAS1 EPHA5 EPN1 ERBB2 ERBB3 ERBB4 ERG ESR1 ETFRF1 ETV6 EVI2A EXO1 EZH2 FANCA FANCD2 FANCD2OS FANCE FANCG FAS FBXO11 FBXW7 FGF6 FGFR2 FGFR3 FGFR4 FH FLCN FLT3 FLT4 FRS2 FUBP1 GALNT12 GATA3 GEN1 GNA11 GNAQ GNAS GREM1 GRIN2A H1-5 H2AC7 H3-3A H3-4 H3C11 H3C4 H4C13 HGF HNF1A HPDL HSP90AA1 HSPA4L ID3 IDH1 IDH2 IFI30 IGF1R IGFLR1 IGL IKZF1 IKZF3 IL5 IL7R INHBA IRF4 JAK1 JAK2 JAK3 KAT6A KDM5C KDM6A KDR KEAP1 KHDC4 KIT KLC1 KMT2A KMT2B KMT2C KMT2D KRAS LGALS9 LGALS9C LIMD2 LRP1B LTBP4 MAP2K1 MAP2K2 MAP2K4 MAP3K14 MAP4K2 MCL1 MCRIP1 MDM2 MDM4 MED12 MEF2B MEN1 MET METTL23 MFSD11 MIEN1 MKRN2 MLH1 MMP11 MPL MRE11 MRPS18C MSH2 MSH6 MTCL2 MTOR MUTYH MXRA7 MYCL MYD88 NEXN NF1 NF2 NFE2L2 NFKBIA NKX2-2 NKX2-4 NOTCH1 NOTCH2 NOTCH3 NPM1 NSD1 NSD2 NTRK1 NTRK2 NTRK3 OSMR P2RX2 PA2G4 PAFAH1B3 PALB2 PARD6A PAX5 PBRM1 PDE9A PDGFRA PDGFRB PHKG2 PIK3CA PIK3R1 PIK3R2 PIM1 PMS1 PMS2 POLD1 POLE PPP1R27 PRDM16 PRKAG1 PRKAR1A PRKDC PRSS1 PRSS21 PRUNE1 PTCH1 PTEN PTPN9 PTPRN2 PXMP2 RAC1 RAD21 RAD23A RAD50 RAD51 RAF1 RASGEF1A RB1 REEP5 REEP6 RET RHOA RIT1 RNF43 ROS1 RUNX1 SDHB SETBP1 SETD2 SF3B1 SH2B2 SH2D2A SLC13A2 SMAD4 SMARCA4 SMARCB1 SMC1A SMC3 SNAPC5 SOCS5 SOX8 SOX9 SPATA32 SPIB SPRTN SRC SRP19 SRSF2 STAG2 STAT3 STK11 STRADA SUFU SUZ12 SYN1 TAL1 TAPBP TCF3 TENT5C TERT TET2 TGFBR2 TIMM8A TMED1 TMEM108 TNFAIP3 TNFRSF14 TP53 TRAF3 TRB TSC1 TSC2 TSGA10 TSHR TSNARE1 TSPAN31 TUBA4B U2AF1L4 U2AF2 UBXN2B VCP VHL XPO1 XRCC3 XRN1 ZBTB22 ZFYVE21 ZNF217 ZNF276 ZNF496 ZNF598 ZRSR2
Column: 41598_2025_96204_MOESM2_ESM.xlsx-MR9-ANN_GENE

Genes (776): AARS2 ABCA1 ABCC4 ABCC5 ABL1 ABL2 ABRAXAS1 ACOT11 ACSF2 ACTA2 ACTR1A ACVR1B ADA2 ADAMTS1 ADARB1 ADAT3 AFG2A AFTPH AGAP3 AGBL5 AGPAT3 AHCY AK8 AKT1 AKT2 AKT3 ALK AMMECR1 AMOTL2 ANGPTL5 ANO2 AP3D1 APC AQP2 AQP5 AR ARAF ARFIP1 ARHGAP26 ARHGAP45 ARID1A ARID1B ARID2 ARL5B ARMC9 ARRB1 ASAH1 ASIC2 ASTN2 ASXL1 ATG2B ATG4B ATM ATP10A ATP2A3 ATP4B ATR ATRX AURKA AURKB AURKC AXIN2 BACH2 BAIAP2L1 BCL2 BCL2L1 BCL2L14 BCL6 BCOR BCORL1 BCR BEST1 BLM BLOC1S5 BNC2 BNIPL BORCS8-MEF2B BRAF BRCA1 BRCA2 BRIP1 BRSK2 BTBD2 BTBD8 BTK BYSL C10orf90 C11orf65 C12orf43 C16orf86 C16orf95 C2CD2 CA5B CACNA1C CACNA1H CACNB2 CALD1 CALR CAMKMT CAMTA1 CAPZB CARD11 CARMIL1 CATSPERB CAVIN2 CBL CBLB CBY1 CCDC62 CCND1 CCND3 CCNE1 CCNL1 CCR1 CCR3 CD151 CD209 CD226 CD274 CDC34 CDC42BPB CDC42EP4 CDC73 CDH1 CDK12 CDK4 CDK6 CDKN2A CEP126 CEP128 CFAP61 CFAP74 CFAP77 CFL1 CHAD CHEK1 CHEK2 CHMP4B CHPF2 CIBAR2 CIC CLCN4 CNN3 CNTN2 CNTNAP2 COL16A1 COL26A1 COL2A1 COL4A1 COL5A1 CREB5 CREBBP CRLF2 CRLF3 CRNKL1 CRTAC1 CSDE1 CSF1R CSF3R CSMD1 CTCF CTIF CTNNB1 CUX1 CXCR4 CXCR5 CYLD CYP4B1 D2HGDH DAB1 DAXX DDR2 DENND2A DGKH DICER1 DLG1 DLG2 DMD DNAAF9 DNAH10 DNAH2 DNAH6 DNAJB2 DNAJB6 DNAJC22 DNAJC6 DNER DNM2 DNMT3A DOT1L DRC5 DRD2 DSCAM DTL DTNB DTYMK EED EEFSEC EGFR EGLN1 EMC3 EMILIN1 EML1 ENKD1 ENOX1 ENPEP EP300 EP400 EPAS1 EPHA3 EPHA5 EPN1 ERBB2 ERBB3 ERBB4 ERG ESR1 ESYT2 ETV6 EVPL EXO1 EYA1 EYA2 EZH2 FAM117B FAM178B FAM186A FAM20C FAM219A FAM227A FANCA FANCC FANCD2 FANCD2OS FANCE FANCF FARP1 FAS FBXO11 FBXW7 FGD1 FGF4 FGF6 FGFR1 FGFR2 FGFR3 FGFR4 FH FIP1L1 FLCN FLT3 FLT4 FRS2 FUBP1 FUT8 FZR1 GALNT12 GALNTL6 GATA2 GATA3 GEN1 GFRA1 GLCCI1 GLDC GLG1 GLP1R GNA11 GNA15 GNAQ GNAS GOLIM4 GOPC GRIN1 GRIN2A GRM8 GRTP1 GSG1L H1-5 H2AC7 H3-3A H3-4 H3C11 H3C4 H4C13 HDAC4 HDC HELLS HELZ2 HGF HINFP HLA-G HNF1A HNF1B HPDL HSD11B1 HSF5 HSP90AA1 HSP90B1 HSPA4L HSPG2 ICE2 ID3 IDH1 IDH2 IFI30 IGF1R IGFLR1 IKZF1 IKZF3 IL1RAPL2 IL20RB IL7R IMPACT INHBA INPP5F INSL3 INTS4 IQSEC1 IRF2 IRF4 IRS1 ITGA5 ITGB4 JAGN1 JAK2 JAK3 JUP KAT6A KCNAB1 KCNMA1 KCNQ1 KCNQ4 KDM5C KDM6A KDR KEAP1 KHK KIAA1328 KIF3C KIFC3 KIT KLC1 KLHL36 KMT2A KMT2B KMT2C KRAS LARS2 LASP1 LASP1NB LCN9 LGALS9 LILRA1 LILRB1 LIN54 LMF1 LRP1B LRP2 LRP5 LRP6 LRRC4C LRRFIP2 LRSAM1 LTBP4 LTO1 MAD1L1 MAP1LC3B MAP2K1 MAP2K2 MAP2K4 MAP3K1 MAP3K14 MAP4K2 MAPK1 MAPK8IP3 MARF1 MATK MCL1 MCM4 MCRIP1 MDGA2 MDM2 MDM4 MED12 MEF2B MEN1 MET METAP1 METTL23 MFSD11 MIGA1 MINK1 MITF MKRN2 MLH1 MMP11 MORF4L1 MPRIP MRE11 MRPS18C MSH2 MSH6 MSLN MT-ATP6 MT-ATP8 MT-CO2 MT-CO3 MT-CYB MT-ND1 MT-ND2 MT-ND3 MT-ND4 MT-ND4L MT-ND5 MT-ND6 MTCL2 MTFR1L MTHFSD MTOR MUC5B MUTYH MXRA7 MYCL MYCN MYG1 MYO10 MYO15A MYPOP MYRF MYRIP N4BP2L1 NALF2 NCS1 NDE1 NDST3 NECAB2 NECAP2 NECTIN1 NEK6 NF1 NF2 NFATC2 NFE2L2 NFKBIA NKX2-1 NKX2-2 NKX2-5 NKX6-1 NLGN3 NOTCH1 NOTCH2 NOTCH3 NPIPA1 NPM1 NRAS NSD1 NSD2 NSUN6 NTF3 NTRK1 NTRK2 NTRK3 NUDT13 NUDT3 NUP98 ORC4 ORMDL3 OSMR OST4 P2RX2 PA2G4 PAFAH1B3 PAK3 PALB2 PALM2AKAP2 PAM PARD6A PARVB PAX5 PBLD PBRM1 PBX4 PCDH11X PDE3B PDE4C PDE4D PDE9A PDGFB PDGFRA PDGFRB PDIA5 PDK1 PDPK1 PDX1 PDZD2 PEAK1 PERM1 PFDN5 PHACTR3 PHF21B PHF6 PHKG2 PI4K2B PIK3CA PIK3R1 PIK3R2 PIM1 PLCG1 PLEKHA6 PLEKHB2 PLEKHJ1 PLEKHN1 PLXNA4 PMS1 PMS2 PNPLA1 PNPLA7 POLA2 POLD1 POLE POLR1A POLR2E POLR2F POLR2L POLR3F PPP1R27 PPP2R1A PPP2R2C PPP2R3A PPP2R5C PRB2 PRDM1 PRDM16 PRKAR1A PRKDC PRKG1 PRSS1 PRSS21 PRUNE1 PSD3 PSME4 PTCH1 PTEN PTPN11 PTPN18 PTPRF PTPRJ PTPRK PTPRN2 PUM2 PXMP2 RAB3A RAC1 RAD18 RAD21 RAD23A RAD50 RAD51 RAD51B RAE1 RAET1G RAF1 RAPH1 RARB RASA3 RASGEF1A RB1 RBBP9 RBM20 RBM23 RCAN2 RECQL5 REEP5 REEP6 RET RHBDD2 RHEB RHOA RIBC1 RIBC2 RIN3 RIT1 RNF111 RNF150 RNF43 RNFT2 RNH1 ROS1 RPS10-NUDT3 RRBP1 RRP1B RTN4RL1 RUNX1 SARDH SBNO2 SCAMP4 SCAP SCARF1 SCN7A SCUBE1 SDC2 SDHB SDK1 SDK2 SELENON SEMA5A SEMA5B SETBP1 SETD2 SF3B1 SGSM1 SH2B2 SH3BP4 SIX1 SLC12A7 SLC13A1 SLC13A2 SLC16A7 SLC22A23 SLC22A3 SLC24A2 SLC24A3 SLC25A21 SLC25A30 SLC2A1 SLC30A6 SLC35F5 SLC39A11 SLC44A5 SMAD2 SMAD4 SMAD6 SMARCA4 SMARCB1 SMARCD3 SMC1A SMC1B SMC3 SMC6 SMIM5 SMO SNRNP40 SNRNP70 SNX32 SOCS5 SORCS2 SOWAHC SOX1 SOX10 SOX17 SOX8 SOX9 SPATA13 SPATA32 SPIB SPINK9 SPMIP6 SPON2 SPOP SPRING1 SPSB1 SPTAN1 SRC SRRM4 SRSF2 SSH2 STAG2 STAT3 STEAP1B STIMATE STIMATE-MUSTN1 STK11 STT3A SUFU SUZ12 SYN1 SYNDIG1 TAL1 TAPBP TAPBPL TBC1D22A TBC1D5 TBC1D8 TCF3 TEN1 TENT5C TERT TESK2 TET2 TEX9 TFCP2L1 TGFBR2 TIMM8A TLK1 TMC1 TMCC1 TMEM108 TMEM151B TMEM178B TMPRSS4 TNFAIP3 TNFRSF14 TNRC18 TNS3 TOE1 TP53 TP53BP2 TP53TG5 TPK1 TPM2 TPTE TRABD2B TRAF3 TRIM3 TRPC6 TSC1 TSC2 TSGA10 TSHR TSNARE1 TSPAN31 TSPAN4 TTC7B TTLL10 TUBA4A TUBA4B TXNDC5 U2AF1 U2AF1L4 U2AF2 UBE2J2 UBE3B UBXN2B UBXN6 UMAD1 UNC5A UPK3B UQCC5 UTP23 VAMP1 VAV2 VHL VIPR2 VPS50 VSTM4 VWDE WDFY2 WDR18 WDR4 WNT3 WNT7B WSCD1 WT1 XPO1 XRCC2 XRCC3 XRN1 ZAR1L ZBTB22 ZCCHC14 ZDHHC15 ZFHX4 ZFYVE21 ZNF276 ZNF33B ZNF398 ZNF496 ZNF536 ZNF598 ZNF69 ZNF710 ZNF783 ZNF79 ZNF804B ZP1 ZRSR2
Column: 41598_2025_96204_MOESM2_ESM.xlsx-MR10-ANN_GENE

Paper: PMC11978853 (part 8 of 10)
